Paper: PMC8772221
Gene lists read by software from the paper's tables and supplementary files (Rummagene). Names were converted to human gene symbols, whatever the organism studied; row order is not kept.

Column: 40168_2021_1211_MOESM2_ESM.xlsx-Table_S5-Unnamed_6
Caption: The MAGs were then taxonomically assigned, with all **1**  Additional file 1: Supplementary Table S1. Summary of sequence data generated from rumen samples of 49 dairy cows. Supplementary Table S2. Summary of rumen bacterial genomes recovered from 49 dairy cows. Supplementary Table S3. Numbers of each CAZyme family predicted in the total metagenome. Supplementary Table S4. PUL profile of MAGs in Bacteroidetes. Supplementary Table S5. DEGs of each rumen epithelial cell type. Supplementary Table S6. List of microbial proteins derived from the 30 key MAG sequence data. Supplementary Table S7. Localization-filtered bovine receptor proteins. Supplementary Table S8. Interactions identified using domain–domain-based protein–protein predictions between microbial and bovine receptor proteins. Supplementary Table S9. Genes of short-chain fatty acid catabolic process and ketone body biosynthetic process gene sets
Genes (1663): A2ML1 ABCB6 ABHD1 ABHD11 ABHD12 ABRACL ACAA2 ACACB ACADS ACADSB ACADVL ACAT1 ACAT2 ACO1 ACO2 ACOT2 ACP1 ACSF2 ACTB ACTG1 ACTN1 ACTN4 ADAMTSL5 ADH5 ADIRF ADK ADM ADSL ADSS2 AFF4 AGPAT2 AGRN AHCY AHCYL2 AHNAK AIFM1 AIMP1 AIMP2 AK1 AK2 AKAP1 AKAP9 AKIRIN2 ALAS1 ALDH1A1 ALDH7A1 ALDOA ALG14 ALKBH7 ALYREF AMACR AMD1 AMZ2 ANAPC11 ANGPTL4 ANK3 ANKRD12 ANKRD13A ANLN ANP32B ANP32E ANTKMT ANTXR2 ANXA1 ANXA2 ANXA5 ANXA8L1 AOPEP AOX1 APEH APEX1 APEX2 APLP2 APP APRT AQP3 AQP5 ARAF AREG ARF1 ARGLU1 ARHGDIA ARHGEF39 ARID5B ARL4A ARL6IP1 ARPC2 ARPC3 ARPC5L ARPP19 ARSB ASCL2 ASF1B ASMTL ASPM ASRGL1 ASS1 ASXL1 ATAD2 ATAD5 ATF3 ATF4 ATF7IP ATG4D ATOX1 ATP1A1 ATP1B3 ATP5F1A ATP5F1B ATP5F1C ATP5F1D ATP5F1E ATP5IF1 ATP5MC1 ATP5MC2 ATP5MC3 ATP5ME ATP5MF ATP5MG ATP5MJ ATP5MK ATP5PB ATP5PD ATP5PF ATP5PO ATP6V1B1 ATP6V1F ATRX AURKA AURKAIP1 AURKB AVPI1 B2M B3GNT2 BAG3 BAMBI BANF1 BARD1 BAZ1A BCAM BCAP31 BCAS2 BCCIP BCL3 BDH1 BHLHE40 BHLHE41 BID BIRC3 BIRC5 BLVRB BNIPL BOC BOLA3 BPNT1 BRCA1 BRCA2 BRD2 BRD8 BRI3BP BRMS1 BSG BST1 BTBD7 BTF3 BTG1 BTG2 BTG3 BUB1 BUB1B BUB3 BUD23 BZW1 BZW2 C1QBP C1R C2 CA1 CA12 CACYBP CALCOCO2 CALM1 CALM2 CALM3 CALML5 CALR CAMK2N1 CANX CAPN2 CAPRIN1 CARHSP1 CASP8AP2 CAST CAT CAVIN1 CAVIN3 CBR3 CBR4 CBS CBX4 CBX5 CCAR1 CCDC167 CCDC18 CCDC3 CCDC34 CCDC47 CCDC61 CCDC80 CCDC88A CCL20 CCN1 CCNA2 CCNB1 CCNB2 CCNB3 CCND1 CCND2 CCND3 CCNI CCNL1 CCT2 CCT3 CCT4 CCT5 CCT6A CCT7 CCT8 CD14 CD151 CD44 CD55 CD82 CD9 CD99 CDC20 CDC25B CDC27 CDC34 CDC42 CDC42EP3 CDC42EP5 CDC45 CDC6 CDCA2 CDCA3 CDCA5 CDCA7 CDCA8 CDH1 CDH11 CDH13 CDHR4 CDK1 CDK2 CDK2AP1 CDK2AP2 CDK4 CDK5RAP2 CDKN1A CDKN1C CDKN2AIP CDKN2C CDKN3 CEBPD CENPA CENPC CENPE CENPF CENPH CENPK CENPL CENPM CENPN CENPQ CENPS CENPT CENPU CENPW CENPX CEP170B CEP350 CEP55 CEP57 CEP72 CEP78 CERS2 CFB CFL1 CHAF1A CHCHD10 CHCHD2 CHD4 CHEK1 CHMP2A CHRAC1 CIAO2A CIAO2B CIB1 CIDEA CIP2A CIRBP CISD1 CISD3 CISH CITED2 CKAP2 CKAP2L CKAP5 CKB CKMT1A CKS2 CLCA2 CLDN1 CLDN4 CLIC1 CLK1 CLK4 CLPTM1L CLSPN CLTA CLTB CLTC CLU CMAS CMBL CMC1 CMC2 CMPK1 CNBP CNIH4 CNN2 CNTLN COA3 COL14A1 COL16A1 COL17A1 COL18A1 COMTD1 COPE COPS6 COPS9 COQ10B COX14 COX17 COX5A COX5B COX6A1 COX6B1 COX7A2 COX7B COX8A COXFA4 CPAP CRAT CREB3L1 CRIM1 CRIP1 CROT CRYAB CRYBG1 CRYL1 CSE1L CSKMT CSPG4 CSRNP1 CSTB CTCF CTDSP2 CTNNA1 CTNNAL1 CTNNBIP1 CTNND1 CTSD CTSF CTSH CTSV CX3CL1 CXADR CXCL14 CXCL2 CXCL3 CYB5B CYBA CYC1 CYCS CYP26A1 CYP2C18 CYP51A1 CYSTM1 DAD1 DAPL1 DAZAP1 DAZAP2 DBF4 DBI DBP DCTN2 DDIT3 DDX17 DDX21 DDX24 DDX27 DDX39A DDX46 DDX5 DDX6 DECR1 DEK DEPDC1 DEPP1 DHFR DHRS11 DHRS3 DHRS4 DHRS7 DHX9 DIAPH3 DIPK2A DKC1 DKKL1 DLGAP5 DLK2 DLL1 DNAJA1 DNAJB1 DNAJC19 DNAJC7 DNAJC9 DNASE2 DNLZ DNMT1 DPH3 DSG3 DSN1 DSP DSTN DTL DTYMK DUSP1 DUSP6 DUT DYNC1H1 DYNLL1 DYRK3 E2F8 EBP ECH1 ECHDC1 ECHS1 ECM1 ECT2 EDF1 EEF1A1 EFNA1 EFNA4 EGLN1 EGR1 EHF EIF1 EIF1AX EIF2S1 EIF2S3 EIF3A EIF3B EIF3D EIF3E EIF3G EIF3H EIF3M EIF4A1 EIF4A2 EIF4E EIF4G2 EIF5A EIF6 ELOB ELOC EMC10 EMG1 EMP2 ENO1 ENTPD5 ENY2 EPAS1 EPCAM EPHA1 EPHX1 EPN1 ERCC6L ERGIC2 ERGIC3 ERH ERRFI1 ESCO2 ESD ESPL1 ESRP1 ESRRA ETFA ETFDH ETHE1 ETS2 EVL EWSR1 EXOSC6 EZH2 EZR F3 FABP4 FABP5 FAH FAHD1 FAM111B FAM162A FANCI FAS FAT1 FAU FBL FBP1 FBXO5 FDPS FEN1 FERMT1 FERMT2 FGFBP1 FGFR2 FHL2 FIBP FIS1 FKBP11 FKBP2 FKBP4 FLOT1 FOS FOSB FOXA1 FOXM1 FOXN3 FOXP1 FPGS FRG1 FRYL FTH1 FTL FUS FXYD6 G3BP1 GABARAP GABARAPL1 GABARAPL2 GADD45A GADD45B GADD45G GAPDH GARIN4 GAS2L3 GAS6 GCAT GCLM GET3 GFRA2 GGCT GGT1 GGTA1 GHITM GINS1 GINS2 GJA1 GJB2 GLIPR1 GLO1 GLRX GLRX5 GLYCTK GMDS GMNN GMPS GNB2 GNG5 GNL3 GOLGA4 GOLGB1 GPAA1 GPATCH4 GPC1 GPI GPNMB GPR15LG GPSM2 GPX1 GRIA3 GRPEL1 GSN GSPT1 GSR GSTA1 GSTM1 GSTM3 GSTO1 GSTT1 GTF2H5 GTPBP4 GTSE1 H1-2 H1-4 H2AC6 H2AJ H2AZ1 H2AZ2 H2BC3 H3-3A H3-3B HADH HADHB HAGH HAT1 HAUS4 HCFC1R1 HDAC1 HDAC2 HDGF HDGFL2 HEBP2 HELLS HERPUD1 HES1 HES2 HEXIM1 HIF1A HIGD2A HIKESHI HINT1 HINT2 HJURP HLF HLTF HMG20B HMGB1 HMGB2 HMGB3 HMGCL HMGCS1 HMGCS2 HMGN1 HMGN5 HMMR HMOX2 HNRNPA1 HNRNPA2B1 HNRNPA3 HNRNPAB HNRNPD HNRNPDL HNRNPF HNRNPH1 HNRNPH3 HNRNPM HNRNPR HNRNPU HNRNPUL1 HNRNPUL2 HOXC6 HP1BP3 HPF1 HPGD HPRT1 HRAS HS3ST6 HSD17B13 HSDL2 HSP90AA1 HSP90AB1 HSP90B1 HSPA1A HSPA2 HSPA4 HSPA5 HSPA8 HSPB1 HSPD1 HSPE1 HSPH1 HTRA1 HUWE1 HYPK IARS2 ICAM1 ID1 ID2 IDH1 IDH2 IDH3B IDI1 IER2 IER3 IER5L IFI27L2 IFRD1 IFRD2 IGFBP3 IGFBP5 IGFBP6 IL1R2 IL1RN IL27RA ILF2 IMMT IMP4 IMPA2 IMPDH1 IMPDH2 ING1 IQGAP2 IQGAP3 IRF1 IRF2BP2 IRX3 IRX5 ISOC2 ISYNA1 ITGA2 ITGA3 ITGA6 ITGB1 ITPKC ITPR2 IVNS1ABP JAG1 JAG2 JMJD1C JPT1 JUN JUNB JUND JUP KAT6B KCNAB1 KCNIP3 KCNK7 KDELR1 KDM6B KIAA0586 KIAA1217 KIF11 KIF15 KIF18A KIF20A KIF20B KIF22 KIF23 KIF2C KIF4A KIF5B KIFC1 KLF10 KLF11 KLF4 KLF5 KLF6 KNL1 KNSTRN KNTC1 KPNA2 KPNB1 KRCC1 KRT14 KRT15 KRT17 KRT19 KRT5 KRT6A KRT6B KRT8 KRTCAP3 KTN1 LAD1 LAMB1 LAMB3 LAMTOR2 LAPTM4A LBR LDHA LDHB LGALS1 LGALS4 LGR4 LIG1 LLPH LMNA LMNB1 LMNB2 LMO4 LMO7 LONP1 LPAR6 LRRC8A LSM2 LSM3 LSM4 LSM5 LSM6 LSM7 LUC7L3 LXN LYAR LYPD3 MACROD1 MAFF MAGOHB MAGT1 MAL MAL2 MAN2B1 MANF MAOA MAP1LC3A MAP2K3 MAP3K1 MAP3K20 MAP3K8 MAPK13 MAPK6 MARCKS MARCKSL1 MATK MCEE MCL1 MCM10 MCM2 MCM3 MCM4 MCM5 MCM6 MCM7 MCRIP2 MDH1 MDH2 ME1 ME2 MED1 MELK METTL1 METTL26 MFGE8 MGME1 MGST1 MGST3 MICOS13 MIDN MIF MIS18A MIS18BP1 MKI67 MLF2 MLYCD MND1 MORF4L1 MORF4L2 MPHOSPH6 MPHOSPH8 MPHOSPH9 MPST MPZL2 MRPL12 MRPL13 MRPL15 MRPL16 MRPL17 MRPL18 MRPL20 MRPL21 MRPL28 MRPL34 MRPL35 MRPL41 MRPL51 MRPL54 MRPL9 MRPS14 MRPS16 MRPS17 MRPS23 MRPS26 MRTFB MRTO4 MSH2 MSH6 MSMO1 MT-ATP6 MT-CO1 MT-CO2 MT-CO3 MT-CYB MT-ND1 MT-ND3 MT-ND4 MT-ND5 MT1E MT2A MT3 MTCH2 MTDH MTFR2 MTHFD1 MTUS1 MTX1 MVD MVP MXD3 MYADM MYBBP1A MYBL2 MYC MYEF2 MYH9 MYL12A MYL6 MYLIP MYO5A MZT1 MZT2B NAA20 NAP1L1 NASP NAT1 NCAPD2 NCAPD3 NCAPG NCAPG2 NCAPH NCAPH2 NCBP2 NCOR1 NDC80 NDE1 NDRG1 NDUFA1 NDUFA10 NDUFA11 NDUFA13 NDUFA2 NDUFA3 NDUFA5 NDUFA6 NDUFA7 NDUFA8 NDUFA9 NDUFAB1 NDUFAF3 NDUFB1 NDUFB2 NDUFB3 NDUFB4 NDUFB5 NDUFB7 NDUFB8 NDUFB9 NDUFC1 NDUFC2 NDUFS1 NDUFS2 NDUFS3 NDUFS4 NDUFS6 NDUFS7 NDUFS8 NDUFV1 NDUFV2 NDUFV3 NEDD1 NEDD8 NEK2 NELFCD NENF NET1 NFE2L2 NFIC NFKB1 NFKB2 NFKBIA NFKBIZ NHERF1 NHP2 NIBAN1 NIFK NIPBL NIPSNAP2 NME1 NME2 NOCT NOLC1 NOP10 NOP56 NOP58 NPM1 NPM3 NQO2 NR1D1 NR4A1 NRG1 NRM NSA2 NSD2 NSL1 NSMCE1 NSMCE4A NT5C NT5DC2 NT5E NTF3 NTRK2 NUCKS1 NUCLEOLIN NUDC NUDT1 NUDT4 NUF2 NUP37 NUP62 NUSAP1 NUTF2 NXN NXT1 OARD1 OAT OAZ1 OCIAD2 ODC1 OGDH OLA1 ORC1 ORC6 OSBPL5 OSER1 P3H2 P4HB PA2G4 PABPC1 PACSIN2 PAF1 PAFAH1B3 PAFAH2 PAGR1 PAICS PAK4 PALMD PAQR6 PARP1 PARPBP PAWR PBK PCBD2 PCCA PCF11 PCK2 PCLAF PCM1 PCNA PDE6A PDGFA PDHB PDIA3 PDIA4 PDK3 PDK4 PDLIM1 PDPN PDZD11 PDZRN4 PEBP1 PERP PET100 PEX11G PFDN2 PFDN5 PFDN6 PFN1 PGAM1 PGK1 PGLS PHB1 PHB2 PHGDH PHGR1 PHLDA1 PID1 PIK3R1 PIM1 PIM3 PIMREG PITHD1 PITX1 PKM PKMYT1 PKP1 PKP4 PLAC8 PLAUR PLD3 PLIN2 PLIN3 PLK1 PLK2 PLK4 PLPP3 PMF1 PMVK PNISR PNKD PNN PNP PNRC1 PNRC2 POC1A POLA1 POLD1 POLD2 POLD3 POLE3 POLH POLQ POLR1F POLR2A POLR2E POLR2F POLR2L POMP POSTN PPA1 PPAN PPARG PPDPF PPIA PPIB PPIH PPIL1 PPM1G PPP1CA PPP1CB PPP1CC PPP1R10 PPP1R15A PPP1R35 PPP2CA PPP2R5C PPP5C PRADC1 PRAG1 PRC1 PRDM1 PRDX1 PRDX2 PRDX3 PRDX4 PRDX5 PRDX6 PRELID1 PRELID3B PRMT1 PRPF40A PRRC2A PRXL2A PSAP PSAT1 PSIP1 PSMA1 PSMA4 PSMA5 PSMA7 PSMB1 PSMB2 PSMB4 PSMB5 PSMB6 PSMB7 PSMB8 PSMC1 PSMC3IP PSMD1 PSMD2 PSMD7 PSMD8 PSME1 PSMG3 PSMG4 PSPH PSRC1 PTBP1 PTGES2 PTGES3 PTGR1 PTGR3 PTHLH PTMA PTMS PTPA PTPMT1 PTPRZ1 PTTG1 PUF60 PUM3 PXMP2 RAB25 RAB32 RAB34 RAB8A RABAC1 RAC1 RACGAP1 RACK1 RAD18 RAD21 RAD50 RAD51 RAD51AP1 RADX RALY RAN RANBP1 RANGAP1 RAP2B RAP2C RARRES2 RBBP4 RBBP7 RBBP8 RBL1 RBM47 RBM8A RBP2 RBP4 RBPJ RCAN1 RCAN3 RCC2 RDX RECQL4 REEP4 RELB REXO2 RFC1 RFC2 RFC3 RFC4 RFC5 RGCC RHNO1 RHOA RIF1 RMI2 RNASE4 RNASEH2A RNASEH2C RND1 RND3 RNF145 RNF19B RNPS1 ROCK1 ROMO1 RPA2 RPA3 RPL10 RPL10A RPL11 RPL17 RPL18 RPL19 RPL22L1 RPL23 RPL26 RPL27A RPL30 RPL32 RPL35 RPL35A RPL37 RPL37A RPL39 RPL5 RPL7 RPL7L1 RPL9 RPLP0 RPLP1 RPLP2 RPN1 RPN2 RPS11 RPS19 RPS19BP1 RPS20 RPS23 RPS24 RPS25 RPS26 RPS27 RPS28 RPS3 RPS3A RPS4X RPS4Y1 RPS5 RPS6 RPS7 RPS8 RRM1 RRM2 RRS1 RSL1D1 RSRC1 RSRC2 RTN4 RTRAF RUVBL1 S100A10 S100A11 S100A12 S100A14 S100A16 S100A2 S100A4 S100A8 S100A9 SACK1D SAE1 SAFB SAP18 SAPCD2 SARNP SAT1 SCGB1C1 SDHA SDHB SDHC SDHD SEC62 SELENBP1 SELENOF SELENOK SELENOS SEM1 SEPTIN7 SERF2 SERPINB10 SERPINB8 SERPINE2 SERPINH1 SERTAD1 SERTAD2 SERTAD4 SET SF3B2 SFN SFPQ SGK1 SGO1 SGO2 SHMT1 SHMT2 SIVA1 SKA1 SKA2 SKA3 SLBP SLC12A7 SLC14A1 SLC16A1 SLC1A4 SLC1A5 SLC20A1 SLC25A3 SLC25A33 SLC25A34 SLC25A39 SLC25A5 SLC25A6 SLC29A1 SLC35A3 SLC38A2 SLC4A7 SLC4A9 SMARCA2 SMARCA5 SMARCB1 SMARCC1 SMC1A SMC2 SMC3 SMC4 SMC6 SMDT1 SMIM13 SMIM20 SMIM5 SMS SMTN SNAI2 SNF8 SNRNP25 SNRPA1 SNRPB SNRPC SNRPD1 SNRPD2 SNRPD3 SNRPF SNRPG SOD1 SOD2 SOSTDC1 SOX15 SOX4 SPAG5 SPC24 SPC25 SPCS3 SPDL1 SPRED1 SPRY1 SPTBN1 SPTSSA SQLE SQOR SQSTM1 SREBF2 SRM SRPK1 SRRM1 SRRM2 SRSF10 SRSF2 SRSF3 SRSF4 SRSF6 SRSF7 SRSF9 SS18 SSB SSBP2 SSNA1 SSR2 SSRP1 SSU72 STARD10 STAT3 STIP1 STMN1 STRN3 STUB1 SUB1 SUCLG1 SUDS3 SULT1A1 SUMO2 SUN2 SUPT16H SURF1 SUZ12 SVBP SYNCRIP SYNE2 SYNGR2 SYS1 TACC3 TAF10 TAF9 TAGLN2 TALDO1 TATDN1 TAX1BP1 TBCB TCF19 TCF25 TCF7L2 TCIM TCP1 TECR TEX261 TFB2M TFDP1 TGIF1 TGM3 THAP4 THBS1 THRAP3 TIMM10 TIMM13 TIMM17B TIMM8A TIMM8B TIMP2 TIMP3 TINAGL1 TIPARP TIPE1 TK1 TLE4 TLE5 TM4SF1 TMA7 TMED4 TMED9 TMEM126A TMEM158 TMEM160 TMEM256 TMEM258 TMEM50A TMEM68 TMEM70 TMEM79 TMEM97 TMEM98 TMOD3 TMPO TMSB10 TMSB4X TMT1A TMX1 TNFAIP3 TNFRSF12A TNFRSF6B TNS1 TOB1 TOB2 TOMM40 TOMM5 TOMM6 TOP1 TOP2A TOPBP1 TPGS1 TPI1 TPM1 TPM3 TPM4 TPMT TPT1 TPX2 TRA2B TRAPPC5 TREX1 TRIB1 TRIB2 TRIM59 TRIR TRMT61A TROAP TSC22D1 TSEN34 TSFM TSPAN6 TSPO TST TSTD1 TTF2 TTK TUBA1B TUBA1C TUBA4A TUBB TUBB4B TUBB6 TUBG1 TUBGCP2 TUFM TUFT1 TUT4 TWF2 TXN TXN2 TXNDC5 TXNIP TYMS U2AF1 UACA UBA52 UBAC1 UBALD2 UBB UBC UBE2C UBE2I UBE2L3 UBE2M UBE2Q1 UBE2S UBE2T UBL3 UBL4A UBR7 UCHL3 UCP2 UGDH UGT1A1 UHRF1 UQCC2 UQCR10 UQCR11 UQCRB UQCRC1 UQCRC2 UQCRFS1 UQCRH UQCRQ URAD USP1 USP5 USP53 UTP14A VCP VDAC1 VDAC2 VEGFA VEGFB VILL VMP1 VPS36 VRK1 VSIG10L WBP11 WBP4 WDHD1 WDR43 WDR46 WDR76 WDR83OS WEE1 XDH XPO1 XRCC1 XTBD1 YBX1 YIF1B YPEL3 YWHAB YWHAE YWHAH YWHAQ ZBTB48 ZC3H12A ZCCHC9 ZFAND2A ZFAND5 ZFP36 ZFP36L1 ZFP36L2 ZGRF1 ZMIZ2 ZMYM1 ZMYND11 ZMYND8 ZNF326 ZNF367 ZNF593 ZNF706 ZNF750 ZWILCH ZWINT ZYX

Column: 40168_2021_1211_MOESM2_ESM.xlsx-Table_S9-Supplementary_Table_S9_The_genes_of_short_chain_fatty_acid_catabolic_process_and_ketone_body_biosynthetic_process_gene_sets
Genes (9): ACADS MCEE MMAA MMUT PCCA PCCB PCK1 PCK2 PHYH

Column: 40168_2021_1211_MOESM2_ESM.xlsx-Table_S9-Unnamed_1
Genes (9): AACS ACAT1 ACSS3 BDH1 BDH2 HMGCL HMGCLL1 HMGCS2 SLC27A5
